Paper: PMC6321834
Source: Rummagene, which extracts columns of genes from supplementary tables. Genes are given as human symbols even where the study used another organism, and not in the table's order.

Column: 11671_2018_2823_MOESM1_ESM.docx-0-Table_S1_Gelation_behavior_of_gelator_G1_G2_G3_and_G4_in_various_solvents_3
Caption: Initially, the gelation abilities of Gn in various solvents were summarized in Additional file **1**  Scheme S1. The synthetic routes of Gn. Table S1. Gelation behavior of gelator G1,G2,G3 and G4 in various solvents. Table S2. CGCs of G1 hydrogel via Hofmeister anions and the viscosity B coefficients of Hofmeister sodium salts. Table S3. the effect of anions and Tgel of G1 hydrogel as a function of salt concentration. Figure S1. Oscillatory rheological study of hydrogel from G1 (2.5%, w/v) in in present of Hofmeister anions (concentration is 0.5 M): (a) Na2SO4, (b) Na2S2O3, (c) Na2HPO4, (d) NaF, (e) H2O, (f) NaCl, (g) NaBr, (h) NaNO3, (i) NaI, (j) NaClO4, (k) NaSCN at 25 °C, demonstrating high G’values (2.75 × 105, 2.69 × 105, 2.55 × 105, 3.50 × 105, 1.72 × 105, 2.34 × 105,2.25 × 105,2.14 × 105,1.55 × 105,2.50 × 105,1.1 × 104 Pa, respectively), flowing point (4.63%, 7.53%, 22.69%, 6.34%, 3.68%, 9.97%, 20.15%,3.51%,4.30%,13.88%,4.42%,respectively). The step-strain measurement shows the recovery ratios of G’ after the first cycle (90.74%, 85.93%, 82.08%, 100%, 90.77%, 100%, 95.56%,96.48%,95.97%,88.12%,93.89%respectively). Figure S2. (a) Frequency sweep of hydrogels from G1 (2.5%, w/v) with Hofmeister salts (concentration is 0.5 M) with a fixed strain (0.1%) at 25 °C; (b) Rheological data under oscillatory stress experiment on hydrogels from G1 (2.5%, w/v) with Hofmeister salts (concentration is 0.5 M) with a fixed frequency (1 Hz) at 25 °C; (c) Time scan tests under alternating strain of 0.1% and 100% of G1 (2.5%, w/v) with Hofmeister salts (concentration is 0.5 M) with a fixed frequency at 1 Hz at 25 °C. Figure S3. SEM images of G1 xerogel obtained from hydrogel (2.5% w/v) in present of Na2SO4 aqueous solution(concentration is 0.5 M); (b) SEM images of G1 xerogel obtained from hydrogel (2.5% w/v); (c) SEM images of G1 xerogel obtained from hydrogel (2.5% w/v) in present of NaCl aqueous solution(concentration is 0.5 M); (d) SEM images of G1 xerogel obtained from hydrogel (2.5% w/v) in presence of NaSCN aqueous solution (concentration is 0.5 M). Figure S4. The energy-minimized mode of G1. The length of molecular PG16 is 14.6 Å. (DOCX 3013 kb)
Genes (5): BAG6 JUP OCA2 OGN TG
